Paper: PMC12446540
Source: Rummagene, which extracts columns of genes from supplementary tables. Genes are given as human symbols even where the study used another organism, and not in the table's order.

Column: mmc1.xlsx-DE_G2_vs_S-Ensembl_gene_ID
Genes (88): COL4A3, IAH1, IRF3, LYG2, PGM2, EFR3A, NIN, DKK1, SLC51B, MAP7D2, HS1BP3, PLAG1, PTGFRN, GCFC2, ABHD4, E4F1, FOS, VMA22, IKBKE, GORASP1, PSD3, ANGPTL4, PPCDC, TTI2, E2F7, TMEM70, CDKN1A, THOC6, QTRT2, KATNIP, TP53RK, USP14, JUN, WIPI1, TRMT44, ZNF410, CLDN11, CRY2, EEPD1, OPLAH, ING3, RIC8A, NEK5, SPRY4, RCC1L, NABP1, JADE3, DCLRE1B, ZNF77, FEM1B, BCL7B, SLC36A1, MED16, PIAS3, E2F8, TOGARAM1, PLIN3, EIF5A2, CDC45, SPON1, CENPI, USF1, CEP89, TOR3A, AFF3, ZNF8, GLIPR1, RUBCN, COPS4, ATP2B4, KANK2, TMEM175, CDO1, CYB5R1, GSDME, PTCH1, RSKR, CNKSR1, CENPM, STK38, FAM111B, AMOTL2, ATP2C1, PEF1, PPP1R15A, TOR2A, SH3RF2, UBN1

Column: mmc1.xlsx-DE_G1_vs_G2-Ensembl_gene_ID
Genes (88): ERCC1, KDM6A, RFK, DLGAP5, DNTTIP1, VMP1, CDCA5, CHCHD3, DTWD1, TRPC1, MRPL44, NUDT2, CDKN3, COL16A1, IFI35, PTTG1, DPP9, TOP2A, FLOT2, CKAP2L, COQ9, RHBDD2, ZNF480, IQGAP3, BROX, NUF2, CDK1, SREK1, PPP2R5C, COX15, BMPR2, ARHGEF39, NIPAL3, AKTIP, ZNF689, CEP70, VPS33A, SACK1D, CPT1A, MIIP, ANGPTL8, C1orf198, ERN1, CDCA8, EPHA2, PIBF1, NDC80, PIF1, GUCD1, ZNF37A, TROAP, ATP6V1F, HTATSF1, MAST3, PPP1R15B, PITRM1, TRAIP, SAPCD2, WDR90, AURKB, MYD88, TRIM44, BUB1, LSM10, ADCY6, ACBD4, KIF20A, CBX5, GABRE, RNF4, ABHD4, ESRP2, MARCKSL1, GCFC2, AVPI1, NIF3L1, CTNNBL1, INCENP, FBXO5, SPAG5, TRNAU1AP, FAABTP, COMMD2, CDC25C, NUDCD2, PLK1, CDC20, RPGR
